Gene lists read by software from the paper's tables and supplementary files (Rummagene). Names were converted to human gene symbols, whatever the organism studied; row order is not kept.

Genes (6): DNMT3A, EP300, EZH2, FIP1L1, NOTCH2, TP53
Column: 40164_2016_Article_63.nxml--Unnamed_0
Caption: and INDELs compared to the constitutional DNA obtained from the patient’s saliva. The primary (H30**2**)  Clinically relevant variants detected by PHIALGeneTP53NOTCH2EP300DNMT3AEZH2FBWX7FIP1L1

Paper: PMC5225590
